Gene lists read by software from the paper's tables and supplementary files (Rummagene). Names were converted to human gene symbols, whatever the organism studied; row order is not kept.

Genes (19): ARID3B, TMEM74B, IP6K2, SNN, MRPS15, ALG10B, ANKUB1, PCDHAC1, CEND1, MYH4, ATP9A, TMEM134, CCDC13, CDK17, PAX2, RALBP1, POLR3G, UQCRC1, TMEM89
Column: mmc4.xlsx-Sheet1-Gene_Name
Caption: highly associated genes and tissues (P < 1.0 × 10− 5) are presented in **Supplementary Table 4**  Supplementary Table 4MetaXcan results

Genes (74): SALL1, CDKAL1, MAPT, KCNMA1, LEKR1, MARK3, SP7, MIMS1, JAG1, KLHL42, CRHR1, DHH, CPED1, ANAPC1, TNFRSF11A, CTNNB1, USF3, EYA4, GALNT3, IDUA, HDAC5, INSIG2, SMG6, MPP7, HOXC6, SOST, MECOM, ERC1, DCDC1, CLDN14, WLS, TMEM263, ALDH7A1, DNM3, FUBP3, ADAMTS18, ESR1, PTX4, SUPT3H, SPTBN1, TNFRSF11B, LIN7C, CPN1, SLC25A13, ARHGAP1, STARD3NL, RAP1A, FOXL1, CYLD, SOX6, RIN3, AKAP11, GPATCH1, PKDCC, FMN2, MEPE, SMOC1, TNFSF11, SOX9, LRP5, ZBTB40, WNT4, MBL2, HROB, AXIN1, NTAN1, FGFRL1, RSPO3, ABCF2, NME8, MEF2C, WNT16, CCDC170, RPS6KA5
Column: mmc3.xls-Supplementary_Table_2-Unnamed_8
Caption: all previously published SNPs across the 62 loci are given in the Supplementary materials (**Supplementary Table 3**)  Supplementary Table 3Replication of prior studies

Paper: PMC5440953
